Paper: PMC10961677
Gene lists read by software from the paper's tables and supplementary files (Rummagene). Names were converted to human gene symbols, whatever the organism studied; row order is not kept.

Column: NIHMS1972829-supplement-Supplementary_Table_3.xlsx-gene_list-Supplemental_Table_3_Differently_expressed_gene_in_the_IM_AAV_group_n_4; NIHMS1972829-supplement-Supplementary_Table_3.xlsx-gene_list-Unnamed_9
Genes (36): MS4A1, NAE1, EVL, CD6, CCL5, DDX5, SOD2, DDIT3, CXCR3, CXCL2, GUCY1A1, IFNA6, SPIB, TGFB3, PLCG1, GAB2, LAT, ATF4, UBE2L6, CCR3, LIMK2, MAPK13, CD84, TRIM33, ACVR1, AHR, ATG10, ZAP70, SIGIRR, GK, CXCL3, PRKCQ, ADORA2A, AP1S2, CXCL8, RNF135

Column: NIHMS1972829-supplement-Supplementary_Table_2.xlsx-gene_list-Supplemental_Table_2_Differently_expressed_gene_in_the_IM_AFV_group_n_4; NIHMS1972829-supplement-Supplementary_Table_2.xlsx-gene_list-Unnamed_9
Genes (32): SIGIRR, DDIT3, CCL5, SOD2, IRAK3, CXCR3, ZAP70, CDH1, TCIRG1, RNF31, C1QBP, STAT6, SPIB, IKBKE, CXCL2, MAP1LC3A, RASGRP4, IKBKG, HPGD, ATF2, CD84, IFNA6, IKBKB, BCL2L1, NFAT5, CXCR4, PRKCQ, PLCG1, NAE1, LAT, MAPK13, ALPK1

Column: NIHMS1972829-supplement-Supplementary_Table_1_1.xlsx-Gene_list_and_heatmap-Supplemental_Table_1_Differently_expressed_gene_in_the_dMNP_group_n_12; NIHMS1972829-supplement-Supplementary_Table_1_1.xlsx-Gene_list_and_heatmap-Unnamed_9
Genes (158): ATG10, CYSTM1, TRIM33, RASGRP4, PIK3CB, PLCG1, CCR1, TCIRG1, PRKCD, TNFSF13B, IL17F, XCR1, PIK3R6, SORT1, GK, CD40LG, HLX, NOX1, VWF, IRAK3, LCN2, NOD2, RNF31, FCAR, JAML, IL1R1, LILRB2, RNF135, BCR, RPS6KB1, ATF4, KDM6B, GPX7, TIFA, CTLA4, IFNA6, NLRP3, NAE1, TLR5, TLR2, WIPI1, IKBKB, IL13RA1, CXCL5, IL21, CD36, HK3, CD79A, HAVCR2, GUCY1A1, PTGER2, LRRK2, CD84, IL1B, ZBP1, MSRA, DDIT3, CDH1, CD163, PAK1, ACSL1, VAMP3, BNIP3, IRF7, IKBKG, IL1RAP, TGFB3, UBE2L6, NFKB2, SOCS3, TLR3, IL6, CARD11, AIF1, CCL5, FOXP3, TNFSF10, TBK1, GAB2, MAP1LC3A, SIRPA, THBS1, PANX1, MEFV, PIK3R3, APP, AP1S2, JAK2, TBXAS1, STAT6, PTGS2, CSF3R, ENTPD1, IL18RAP, LTBR, PELI2, PRKCQ, MAP2K4, NCF1, IL18R1, FPR2, S100A12, CXCR1, ACVR1, TLR4, ALPK1, TIMP2, NLRP1, CXCL3, SPIB, NT5E, BCL2L1, SIGIRR, LIMK2, CCL24, JUN, FCGR2A, CSF2RA, MRC1, ZAP70, GADD45B, AHR, TLR8, OSM, CASP3, MAPK13, TGFB2, IL1RN, IL15, PLAUR, TNFRSF25, IKBKE, IL11RA, MAFB, GCA, CXCL2, ACSL4, RIPK2, SOD2, TRIM22, RIPK3, CCR8, IL23R, NAMPT, GUCY1B1, ALOX5, MGAM, DYSF, CSF2RB, BCL2, MS4A1, CXCL8, LAT, TNFSF4, CD6, IFI44, SLC11A1, F5
